Paper: PMC12894962
Gene lists read by software from the paper's tables and supplementary files (Rummagene). Names were converted to human gene symbols, whatever the organism studied; row order is not kept.

Column: 41598_2026_35536_MOESM1_ESM.pdf-1-C1
Genes (5): C4A, C5, C6, C3, C2

Column: 41598_2026_35536_MOESM3_ESM.xls-LC_50_Calculation-Unnamed_0
Genes (6): C4A, C6, C7, C2, C5, C3
